Paper: PMC5297675
Gene lists read by software from the paper's tables and supplementary files (Rummagene). Names were converted to human gene symbols, whatever the organism studied; row order is not kept.

Column: ijms-18-00040.nxml--Gene_Symbol
Caption: 3a AR and control LNCaP cells, with and without DHT treatment. As shown in **Table 1**  Genes and microRNAs regulated by type 3a AR in LNCaP cells as revealed by microarray analysis using the Affymetrix Gene Array 2.0Fold ChangePCGEM1BCHEEFNB2PEG3PSMD5MBNL2GSTA1TLL1ZNF608SYT4ST8SIA4LRRTM3EPHA3COL12A1GRIN3ASLITRK3FAM198BLRRN1TOX3
Genes (18): GSTA1 EPHA3 SLITRK3 PSMD5 SYT4 BCHE PEG3 COL12A1 TLL1 GASK1B LRRN1 ST8SIA4 MBNL2 LRRTM3 TOX3 ZNF608 GRIN3A EFNB2
